Paper: PMC11442894
Source: Rummagene, which extracts columns of genes from supplementary tables. Genes are given as human symbols even where the study used another organism, and not in the table's order.

Column: 41467_2024_52678_MOESM1_ESM.pdf-0-Gene
Genes (17): ACTA2, CNN1, COXFA4L2, CSPG4, FN1, GAPDH, MYH11, MYOCD, NANOG, NKX3-1, PDE5A, PDGFRB, POU5F1, SOX2, TAGLN, TBXT, TPM1

Column: 41467_2024_52678_MOESM4_ESM.xlsx-PC_vs_cSMC-5_vs_6_avg_log2FC_cutoff_0_58_p_val_adj_0_01_avg_log2FC_-0_58_high_expression_in_6_avg_log2FC_0_58_high_expression_in_5
Genes (1143): A1BG, AAMDC, ABCE1, ABHD3, ABI2, ACACA, ACTA2, ACTB, ACTC1, ACTG1, ACTG2, ACTN1, ACTN4, ADAM19, ADAM23, ADAM9, ADAMTS16, ADAMTS6, ADGRB3, ADGRL2, ADI1, ADNP, AFDN, AFF3, AFG2A, AGAP1, AGPAT5, AKAP12, ALKBH7, ALMS1, ALPK2, ANKRD1, ANKRD28, ANKRD45, ANKRD6, ANLN, ANO4, ANOS1, ANP32A, ANP32B, ANP32E, ANTXR1, ANXA2, ANXA6, APBB2, APLP2, APOE, ARF4, ARGLU1, ARHGAP10, ARHGAP11A, ARHGAP11B, ARHGAP28, ARHGAP29, ARHGAP35, ARHGEF11, ARID1B, ARID2, ARID5B, ARL6IP6, ARMCX2, ARMCX3, ARMCX6, ARSJ, ASAH1, ASAP1, ASF1B, ASH1L, ASPH, ASPM, ATAD2, ATAD5, ATOX1, ATP2B1, ATP2B4, ATP5F1E, ATP5MK, ATP6V0E1, ATP6V1F, ATP6V1G1, ATRNL1, ATXN1, AURKA, AURKB, B2M, BACH1, BARD1, BAZ1B, BCLAF1, BDNF, BGN, BIRC5, BLM, BMP1, BMP4, BMP6, BRCA1, BRCA2, BRD7, BRIP1, BRIX1, BUB1, BUB1B, BUB3, BZW1, C1orf21, C21orf58, C5orf24, C5orf46, C8orf34, CACYBP, CADM1, CALD1, CALU, CAP1, CAPRIN1, CARHSP1, CASP8AP2, CAV1, CBFB, CBX1, CBX3, CBX5, CCDC107, CCDC138, CCDC14, CCDC18, CCDC34, CCDC80, CCDC81, CCDC88A, CCN1, CCN2, CCNA2, CCNB1, CCNB2, CCND2, CCNYL1, CCT5, CCT6A, CD248, CD44, CD55, CD63, CD81, CD99, CDC20, CDC25C, CDC45, CDC5L, CDC6, CDCA2, CDCA3, CDCA4, CDCA5, CDCA7, CDCA8, CDH11, CDH13, CDH2, CDK1, CDK17, CDK5RAP2, CDKAL1, CDKN1A, CDKN1C, CDKN2B, CDKN3, CDT1, CEBPZ, CENPE, CENPF, CENPH, CENPI, CENPK, CENPM, CENPN, CENPP, CENPU, CENPV, CENPW, CEP128, CEP162, CEP192, CEP55, CEP57, CEP78, CERS6, CHAF1A, CHD1, CHD7, CHEK1, CHPF, CHST9, CIB1, CIP2A, CIT, CITED2, CKAP2, CKAP2L, CKAP4, CKAP5, CKS1B, CKS2, CLASP2, CLEC2A, CLMP, CLSPN, CMC2, CMSS1, CNBP, CNIH3, CNN1, CNN2, CNTLN, COA1, COL11A1, COL12A1, COL18A1, COL1A1, COL1A2, COL25A1, COL3A1, COL4A1, COL4A2, COL5A1, COL5A2, COL8A1, COLEC10, COMMD10, COMMD4, COMMD6, COPZ2, COTL1, COX7A2, COXFA4, CPAP, CPQ, CRACD, CRYAB, CSE1L, CSMD1, CSMD3, CSRP1, CSRP2, CST3, CTBP2, CTCF, CTDSPL2, CTHRC1, CTNNA3, CTNNAL1, CTSZ, CYBA, CYBRD1, CYTL1, DAB2, DACT1, DAD1, DAPK3, DBF4, DCBLD2, DCLK2, DCN, DDAH1, DDX10, DDX18, DDX21, DDX24, DDX39A, DDX46, DECR1, DEK, DEPDC1, DEPDC1B, DHFR, DHX15, DHX9, DIAPH3, DIPK2A, DKC1, DKK1, DLG1, DLGAP5, DMD, DNA2, DNAJA1, DNAJC9, DNMBP, DNMT1, DOCK4, DPYD, DPYSL3, DSCC1, DSN1, DSTN, DTL, DTYMK, DUSP1, DUT, DYNC2I2, DYNLT3, DYRK1A, E2F1, E2F7, ECT2, EDIL3, EDN1, EDNRA, EFEMP2, EFHD1, EFNA5, EGFR, EHBP1, EHMT1, EIF1AX, EIF2S1, EIF3A, EIF4G3, EIF5, ELF2, ELOB, EMCN, EMP1, ENAH, ENC1, ENO1, ENOSF1, ENOX1, EPB41, EPB41L2, EPHA7, EPHB2, ERBB4, ERH, ESCO2, ETV6, EVI5, EXO1, EXOC4, EXOSC8, EXOSC9, EYS, EZH2, EZR, F2R, FAF1, FAM177A1, FANCA, FANCB, FANCC, FANCD2, FANCI, FANCL, FBL, FBLIM1, FBN1, FBN2, FBXO17, FBXO5, FCGRT, FEN1, FERMT2, FHL1, FILIP1L, FKBP5, FLNA, FLNB, FLOT1, FLRT2, FLT1, FMNL2, FN1, FOSL1, FOXD1, FOXM1, FRMD4A, FRMD5, FRYL, FSTL1, FSTL3, FSTL5, FTH1, FTL, FUBP1, FUS, G2E3, G3BP1, GABARAP, GADD45B, GBP1, GDF15, GDF6, GDF7, GGCT, GGH, GINS1, GINS2, GJA1, GLCCI1, GLIPR1, GLIPR2, GMNN, GMPS, GNA14, GNAS, GPATCH8, GPC3, GPHN, GRIA4, GRIK2, GRN, GSE1, GSN, GSTCD, GSTP1, GTSE1, GUK1, GULP1, H1-10, H1-2, H1-3, H1-4, H1-5, H2AC12, H2AC20, H2AX, H2AZ1, H2AZ2, H3C2, H3C4, H4C3, HACD1, HAS2, HAT1, HAUS1, HAUS6, HAUS8, HBEGF, HDAC4, HDGF, HDGFL3, HELLS, HERPUD1, HIP1, HIVEP3, HLA-B, HLA-C, HMCN1, HMGA1, HMGA2, HMGB1, HMGB2, HMGB3, HMGN1, HMGN2, HMGXB4, HMMR, HNRNPA1, HNRNPA2B1, HNRNPA3, HNRNPAB, HNRNPC, HNRNPD, HNRNPDL, HNRNPH1, HNRNPH3, HNRNPM, HNRNPR, HNRNPU, HOXB3, HOXC8, HP1BP3, HPF1, HS3ST3A1, HSP90AA1, HSP90AB1, HSPB1, HSPD1, HSPE1, HSPG2, HSPH1, HTRA1, ID1, ID3, ID4, IER3, IFI27L2, IFI6, IFITM3, IGDCC3, IGF2BP1, IGF2BP3, IGFBP2, IGFBP3, IGFBP5, IGFBP7, ILF3, IMPA2, INHBA, INTS7, IPO5, IPO7, IPO9, IQGAP3, ISG15, ITGA1, ITGA11, ITGA3, ITGA4, ITGAV, ITGB3BP, ITM2B, ITM2C, ITPRID2, JAG1, JMJD1C, JPH2, KANSL1, KAT6A, KCND2, KCNIP4, KCNMA1, KCNQ5, KCTD8, KDELR2, KDELR3, KDM5B, KHDRBS1, KIAA1549L, KIAA1958, KIF11, KIF14, KIF15, KIF18B, KIF20B, KIF23, KIF26B, KIF2A, KIF2C, KIF4A, KIFC1, KLHL20, KLHL22, KLHL23, KNL1, KNTC1, KPNA2, KPNB1, KRT18, KRT19, KRT8, LAMB1, LAMC1, LAPTM4A, LASP1, LBR, LCORL, LDHA, LEPROT, LGALS3BP, LGMN, LIG1, LIMA1, LIMS1, LIN28B, LINGO2, LMNB1, LMNB2, LMO7, LMOD1, LOX, LOXL2, LPP, LRBA, LRFN5, LRP1, LRP1B, LRPPRC, LRR1, LRRC7, LRRC8C, LRRFIP1, LRRTM4, LSAMP, LSM2, LSM3, LSM4, LSM5, LUC7L3, LUM, LUZP2, LYAR, LYPD6, MAD2L1, MAGED2, MAGI2, MAML2, MAP1A, MAP1B, MAP1LC3A, MAP1LC3B, MAP3K4, MAP3K7CL, MAPK8, MASTL, MBNL1, MCM10, MCM3, MCM4, MCM5, MCM6, MCM7, MCM8, MCMBP, MEIS2, MELK, MEST, METRN, MFGE8, MGARP, MGAT4C, MGAT5, MGST3, MIS18A, MIS18BP1, MKI67, MLLT11, MLLT3, MMP23B, MMS22L, MND1, MPHOSPH9, MRE11, MRTO4, MSH2, MSH6, MSRB3, MT-ND6, MT2A, MTAP, MTF2, MXD4, MXRA7, MYBL2, MYDGF, MYH10, MYH9, MYL12A, MYL12B, MYL6, MYL9, MYLK, MYO10, MYO19, MYO1E, NAA15, NAA50, NAALADL2, NAE1, NAP1L1, NAP1L4, NASP, NAV2, NCAM1, NCAM2, NCAPD2, NCAPD3, NCAPG, NCAPG2, NCAPH, NCOA2, NDC80, NDUFA1, NDUFA13, NDUFAF6, NDUFB2, NDUFS5, NECTIN2, NEGR1, NEIL3, NETO2, NEXN, NFIC, NICOL1, NKAIN3, NLGN1, NLGN4Y, NNMT, NOLC1, NOP56, NOP58, NPM1, NPPB, NR6A1, NRF1, NRIP1, NRP1, NRP2, NSD1, NSD2, NSD3, NSL1, NSMCE2, NTM, NUAK1, NUCKS1, NUCLEOLIN, NUDC, NUDT1, NUF2, NUP107, NUP160, NUP50, NUSAP1, OCIAD2, OLA1, OPTN, ORC6, OST4, OSTC, P3H2, P4HB, PA2G4, PAICS, PALLD, PALM2AKAP2, PAPPA, PARD3, PARP1, PARPBP, PBK, PBRM1, PBX3, PCDH17, PCDH9, PCLAF, PCM1, PCNA, PDE1C, PDE3B, PDE4D, PDE7A, PDE8A, PDGFD, PDIA3, PDLIM1, PDLIM2, PDLIM5, PDLIM7, PDS5A, PDS5B, PEA15, PEG10, PFN1, PGRMC2, PHF19, PHF21B, PHIP, PHLDB2, PHPT1, PICALM, PIMREG, PITPNC1, PKIG, PKP4, PLCB1, PLD3, PLEKHA5, PLEKHG4B, PLK1, PLS3, PNN, POGZ, POLA1, POLA2, POLD3, POLD4, POLE, POLE2, POLE3, POLQ, POLR2J3, POLR2L, POLR3K, POMP, POP7, POSTN, POU2F1, PPIB, PPIC, PPM1G, PPP1CC, PPP1R14A, PPP6R3, PRAG1, PRC1, PRDX4, PRDX5, PRICKLE1, PRIM2, PRKCA, PRKDC, PRKG1, PRR11, PRRC2C, PRSS23, PSIP1, PSMC3IP, PTBP2, PTGES3, PTK2, PTMA, PTN, PTPRK, PTTG1, PTX3, PUM2, PXDN, QKI, QSER1, R3HDM1, R3HDM2, RAB32, RAB33A, RABAC1, RABL6, RACGAP1, RAD18, RAD21, RAD51, RAD51AP1, RAD51B, RAI14, RALGAPA2, RALYL, RAN, RANBP1, RANBP17, RB1, RBBP4, RBBP8, RBL1, RBM17, RBMS3, RBMX, RBPMS, RCAN1, RCC2, RDX, RECK, REXO2, RFC1, RFC2, RFC3, RFC4, RFTN1, RFWD3, RGS17, RGS4, RGS5, RHOC, RIF1, RIPOR2, RIT1, RNASEH2B, RNASEK, RNF130, RNF168, RNF7, ROBO1, RPA3, RPL22L1, RPL39L, RPLP0, RPP30, RPRD2, RPS27L, RRAS, RRM1, RRM2, RRP1B, RSRC1, RSU1, RTKN2, RTL8C, RTTN, RUNX1, S100A10, S100A11, S100A13, S100A3, SAE1, SAFB, SAMD1, SAMD3, SBSPON, SCAPER, SCG5, SCLT1, SDC2, SDK1, SEC61B, SEC61G, SELENOM, SELENOW, SEMA3A, SEMA6A, SEPTIN11, SEPTIN6, SERBP1, SERF2, SERPINE1, SERPINE2, SERPINH1, SESTD1, SET, SETD2, SEZ6L2, SFMBT2, SFPQ, SFRP1, SGO1, SGO2, SH3BGRL3, SH3KBP1, SHC1, SHCBP1, SHOC2, SHROOM3, SIK3, SIMC1, SIPA1L1, SIPA1L3, SIVA1, SKA2, SKA3, SLBP, SLC1A3, SLC20A1, SLC20A2, SLC24A3, SLC25A4, SLC25A5, SLC7A2, SLF1, SLIT2, SLIT3, SMARCE1, SMC1A, SMC2, SMC3, SMC4, SMC6, SMCHD1, SMS, SMURF2, SNRNP25, SNRPB, SNRPD1, SNRPE, SNRPF, SNRPG, SNX5, SOAT1, SORT1, SOX9, SPARC, SPATS2L, SPC25, SPDL1, SPECC1L, SPIDR, SPIN1, SPOCK3, SPP1, SPRY1, SREBF2, SRPK1, SRRM1, SRRT, SRSF10, SRSF2, SRSF3, SRSF4, SRSF7, SSBP2, SSBP3, SSH2, SSRP1, ST3GAL3, STAG1, STARD13, STIL, STIP1, STK24, STK3, STK38L, STMN1, STMN2, STRBP, STXBP5L, SUCLG2, SUCNR1, SULF1, SULT1C4, SUPT16H, SUZ12, SVEP1, SVIL, SVIP, SYNCRIP, SYNE1, SYNE2, SYNPO, SYT1, SYTL5, TACC1, TACC3, TAF15, TAF1B, TAF3, TAGLN, TBC1D5, TBL1X, TCEA1, TCERG1, TCF12, TCF4, TCIM, TCOF1, TENM2, TES, TFAM, TFDP1, TGFB1I1, TGFB2, TGFBR2, TGM2, THOC1, THRAP3, THSD4, TIAM1, TIMP1, TINAGL1, TK1, TLN1, TMEFF1, TMEM178A, TMEM59, TMPO, TMSB15A, TMSB4X, TNC, TNFRSF19, TNS1, TOP1, TOP2A, TOPBP1, TOX, TOX2, TP53I3, TPM1, TPM2, TPM3, TPR, TPX2, TRA2B, TRERF1, TRHDE, TRIP13, TRPC4, TSHZ2, TSPO, TTC28, TTK, TUBA1A, TUBA1B, TUBB2A, TUBB3, TUBB4B, TUT4, TXNDC5, TYMS, U2SURP, UBA2, UBE2C, UBE2E3, UBE2H, UBE2S, UBE2T, UBL5, UBR5, UBTF, UCHL1, UCK2, UGP2, UHRF1, UHRF2, UMAD1, UMPS, UQCR11, USP1, USP25, USP37, VASP, VCL, VEGFC, VGLL3, VIM, VRK1, WBP11, WDHD1, WDR62, WDR76, WNK4, WNT2B, WWOX, XPO1, XRCC2, XRCC5, YAP1, YEATS4, YIF1A, YPEL5, YWHAE, YWHAH, YWHAQ, ZDHHC20, ZMAT4, ZMIZ1, ZNF292, ZNF43, ZNF519, ZNF521, ZNF638, ZNF704, ZNF714, ZNF730, ZNHIT1, ZRANB3, ZWINT, ZYX

Column: 41467_2024_52678_MOESM5_ESM.xlsx-all_MSC_vs_iMPC-Unnamed_0
Genes (147): ABCA8, ADAMTSL1, ADGRA1, AIRE, AK5, ALDH1A3, ALOX5, ALPG, ALPP, ANXA10, ASCL2, AVPR2, BCL2A1, BDKRB1, BHMT2, BIRC7, C1QTNF8, C1orf87, C6orf15, CA12, CACNA1S, CALY, CAPN6, CASP4, CCL7, CD300A, CGB5, CHRNA4, CLCNKA, CLDN19, CLIC5, CNGB1, CNTN2, COL8A1, CPA1, CTCFL, CTSF, CYP1B1, DNMT3L, EMP1, EPGN, ERAP2, EREG, ESM1, F7, FAM180A, FAP, FGF5, FGF7, FGFBP2, FSTL5, FUT3, FZD10, GAL3ST2, GALNT15, GALNT5, GARIN5B, GBP1, GBP2, GDA, GDF5, GSTM1, HCK, HES2, HGF, HLA-DQA1, HLA-DRA, HLA-DRB1, HLA-DRB5, HOXC11, HRC, IFI44, IFNA1, INS-IGF2, ITGBL1, IZUMO1, KCNK2, KCNK3, KIF12, KIF19, KLHL34, KLK7, KRT34, KRTAP1-1, KRTAP1-5, KRTAP2-3, LAMA4, LTBP2, LY6H, MAB21L4, MAGEA4, MAGEB2, MROH5, MSLN, MT1M, MT2A, MUC4, MYBPC2, MYBPC3, NEU4, NKX3-1, NPHS1, NPTX1, NT5E, OAS2, OTOF, PADI3, PCSK1, PDCD1, PLAAT4, PLXNA4, PRRG3, PSG5, PSMB9, RFX8, RNF223, SAMD9L, SEC14L6, SERPINA9, SLC14A1, SOHLH1, SQOR, SRGN, SRPX2, SSTR5, STK31, SYT8, TAFA5, TBX2, TBXT, TDRD5, TH, TM4SF1, TMEM184A, TMEM40, TMEM82, TP53TG3D, TREML2, TTLL10, USH1G, VAV1, VCAM1, VENTX, WNT7A, XAF1, ZBTB16, ZNF662

Column: 41467_2024_52678_MOESM5_ESM.xlsx-pSMC_vs_iMPC-Unnamed_0
Genes (145): ABCA8, ADGRA1, AIPL1, AIRE, ALDH1A1, ALPG, ATCAY, C10orf105, C1QTNF8, C1orf87, C5orf46, CACNA1I, CACNA1S, CAPN6, CASP4, CCDC187, CCDC190, CCL2, CCL20, CDH6, CDX1, CELF3, CEMIP, CFH, CHRNA4, CHRND, CLDN19, CNTN2, CNTNAP3B, COL8A1, CSF2, CTNNA2, CTSF, CXCL1, CXCL6, CXCL8, DIO3, DNMT3L, DOC2B, EMP1, ENPP7, EPGN, ESM1, F7, FAP, FGF19, FGF5, FRMD1, GBP1, GBP2, GBP3, GNG8, GPIHBP1, GREM1, GSTM1, HCK, HHIP, HMCN2, HPN, HTR2A, IGFBP7, IL1A, IL1B, IL33, IL6, INHBA, ITGA2, ITGBL1, KCNJ4, KCNN1, KIF19, KLK5, KLK6, KRABD1, KRT34, KRTAP2-3, LAMA4, LTBP2, MAB21L4, MAGEB2, MFAP5, MLXIPL, MROH5, MSC, MUC2, MUC4, MYBPC2, MYH13, MYO7A, NCCRP1, NFAM1, NKX3-1, NOTUM, NPM2, NT5E, NUPR1, OTOF, PALMD, PAPPA, PDCD1, PDCD1LG2, PF4V1, PLPP4, POSTN, PRR35, PRRG3, PSAPL1, PSG5, PTX3, RASAL1, RIMBP2, RNF223, RORC, SAMD9L, SCN4A, SERPINA9, SFRP4, SHD, SHISA3, SLC44A4, SLC52A3, SLC6A19, SLC7A10, SNAP91, SOHLH1, SPOCK1, SQOR, SRGN, SRPX2, SULT1B1, SULT1E1, TBX5, TH, TJP3, TMC8, TMEM156, TNNI2, TNNT3, TPSB2, TREML2, USH1G, VENTX, VIPR2, ZAP70, ZFR2
